Paper: PMC4761343
Source: Rummagene, which extracts columns of genes from supplementary tables. Genes are given as human symbols even where the study used another organism, and not in the table's order.

Column: v1.xml-Table_3-Gene
Genes (8): AFF3, CHMP3, IL1R1, IL1R2, MAP4K4, NTM, RNF103, TMEM182
